Paper: PMC6423757
Gene lists read by software from the paper's tables and supplementary files (Rummagene). Names were converted to human gene symbols, whatever the organism studied; row order is not kept.

Column: 12867_2019_Article_125.nxml--Genes
Caption: NC cell for calibration. The primers used in this study are shown in Table **5**  The primer sequences for real time quantitative PCRMEF2APIK3CGSERPIND1IL1BENPP1ZAKFOSMMP1DQB1GUCY1A3MYL9GJA5CSF2TRIMMRPL45SGK196BCL2A1NR5A2ANK3PYHIN1
Genes (19): CSF2, MMP1, PYHIN1, TRAT1, BCL2A1, PIK3CG, MYL9, MEF2A, POMK, NR5A2, ANK3, MRPL45, GJA5, FOS, ENPP1, SERPIND1, GUCY1A1, IL1B, MAP3K20

Column: 12867_2019_125_MOESM2_ESM.xlsx-sheet1-Unnamed_15
Caption: that lacked the ENTREZ GENE ID information, we found that 384 and 578 of 96**2**  Additional file 2: Table S2. The genes with more than twofold change in expression in the siRNA group compared to the negative control. Up, up-regulated in MEF2A specific siRNA group; down, down-regulated in MEF2A specific siRNA group
Genes (808): NYNRIN, MMP1, ASB2, AGBL2, MMP10, FGFBP3, RNASE2, CFAP54, TRIM64, RGS5, VLDLR, KLK10, TSGA10IP, H1-2, TRAT1, CIMIP6, CCDC136, SERPINB13, PPME1, CNR1, ACSM2A, RBMY1B, GAGE7, OR4A47, ADGRF5, MRPL45, PER3, OR52E2, EDIL3, ERRFI1, RNF157, RHPN2, CYP26A1, PSG2, SLC38A4, PRAMEF4, TRIM48, COL6A1, SERTAD4, IL1B, BST1, LCK, SYT6, SPMIP7, GNG13, BCL2A1, WNT10A, ZNF594, TYR, PLAC9, RTKN2, GPRIN3, SDR42E1, CDC42SE1, MEI1, TSHB, CCDC85A, CADPS, PNCK, SERPINB10, LYPD5, USP17L2, SH3GL3, COL1A2, MYF5, PTPN22, NRG2, PCSK1, MUC17, FAM177B, KANK3, SPTBN5, ANO3, CYP2A13, CCDC190, PVR, NEFL, ELOVL6, GDF3, VIPR1, ANKRD22, PRDM9, HNMT, PALLD, PRY2, CPA4, TRIM43, CAPN3, CCT6B, SLC33A1, OR1L8, C6orf132, PRAMEF5, HMGCS2, MS4A15, ST6GALNAC1, HLA-DQA1, ENPP1, UNC5B, CEACAM21, CAPN13, GJA5, SLC38A6, FLT4, RELN, ENOX1, OR8B2, PPARG, ADGRG4, SLC37A2, TKTL2, FGFBP2, SAT1, GOLGA7B, SORCS1, DNAH14, KLRF1, FAM221A, FRRS1, CSTL1, PTGS1, C17orf67, HLA-DPA1, BACE1, TAGLN, PPFIBP2, CD79B, E2F2, KIR2DL4, PLEKHS1, ANTXR1, PPP1R3C, TRIM51, H3C10, S1PR5, GPR174, FAM90A1, ADAMTS18, FBP1, DNAI4, LYZL4, CD247, PCK1, CSF3, FBLN7, ZNF71, DENND3, CHRNB3, RNASE1, RFX8, MYL9, DMD, SPINK5, OR51A2, FILIP1, ERO1A, OR1Q1, RAMP1, PCDH10, PARD3B, RPGR, USP47, H4C7, NKAIN3, LCOR, SPRR2A, MEF2A, OR10A4, UBXN2B, ARSG, TLX2, EGLN3, NUP50, TUBB2A, LGI4, HEY1, N4BP2L2, OR5D14, TMEM158, CGN, BRINP3, FAM9C, FBXO36, UNC5D, GDF6, KLHL38, TAGLN3, PSG8, ST6GALNAC6, AVIL, KCND1, AK5, HABP4, DEFB108B, CTNNA2, TMEM71, MYH6, GRIA2, TOX, GPLD1, LPP, RNF17, PTGR2, TAFA4, CYP21A2, ZIK1, GJA4, UCHL1, ZNF432, TUBB8, CLCA2, KRT79, MYH15, PODNL1, OLFM1, CDCP1, KLF2, ZNF705G, OR10C1, ACTA2, RILPL1, FATE1, SSU72, INTU, EPB41L1, POMK, SPANXA1, PLA2G1B, GARIN5A, COL9A2, BTK, GPR65, KCND3, ERBB4, ZMAT1, FXYD7, CD101, KCTD16, DVL2, SERPINB2, BRME1, NAP1L2, CCDC15, EXOC6, LRGUK, HS3ST5, LIAT1, PWWP2A, KIR2DS4, HSH2D, MAGEL2, PPP1R1A, SLC17A4, HOXD12, GALNT15, ST3GAL4, SIK1, C22orf42, CABYR, CDNF, OR5A2, FLNA, PSG1, MBP, SULT2B1, GFAP, FANK1, HTR1D, CXCL3, HYDIN, IFT122, SEC14L3, SPRR4, MAP3K7CL, KCNMB4, RGS9, CTSV, OR2T34, SHANK1, SEMA3A, CSF2, MAN1C1, PLVAP, DPCD, RNF222, FGA, INPP4B, PDE2A, TNFSF10, SLC25A48, BBOF1, OR13J1, SH2D1A, EMCN, WIPF3, RSPO3, TEX36, MAP3K20, SHROOM3, PRSS1, GOT1L1, OR1D2, SLC6A8, STH, HSD17B2, UGT2B15, KLHDC9, LRRTM1, MUCL1, DIPK2B, CERK, MYOG, CXCL8, TGFA, EPHB1, MCTP1, SCN2B, KRT6A, PLG, NEDD9, DRC9, TRPC7, VWA3B, ZNF836, HPSE2, LIMS2, TMEM171, PABPC1L2B, GCKR, CCDC74B, ARHGAP28, COL24A1, GUCY1A1, RESP18, CYB5R5, UMODL1, RTP5, ARHGEF26, FAHD1, GREM1, PDE4DIP, ARHGAP21, PRAMEF11, VTCN1, OR51B5, EBI3, OTOG, OR1L6, FGFR1, TXK, GNG2, OAF, CCDC181, SULT1E1, VCAM1, ZNF704, KCNG2, TBC1D3G, CARD16, ZNF841, PYHIN1, HSD17B14, CD207, PROC, PHLDB3, FREM2, FCGBP, CLDN14, SPAM1, BTBD16, NEB, PARVG, SLC16A6, B4GALT4, PPP1R9A, PAPPA, INMT, PNMA8A, CFI, ZNF641, SEMA4C, SYNDIG1, FYB1, SIGLEC15, TNFSF18, MRTFB, CCNA1, TMEM200A, MUC5AC, PTPRQ, HLA-DPB1, AR, ZNF585A, TMPRSS11A, DYNLT5, GDPD4, KIR2DS2, ASGR1, FAM135B, C8orf48, GABBR2, PTPN21, TMEM106A, OR8B3, SLC6A4, C1orf56, GJA10, CD33, LARGE2, GSDMC, PAGE2B, CDK14, APOA2, STX1A, JAKMIP3, GPX3, SLC36A3, SEMA6D, SLC7A14, ZNF793, KSR2, TMT1A, SLITRK1, MBL2, RGS7, TIGD3, HLA-DQB1, EXOC3L2, TMEM273, C19orf18, CLEC2L, UBTFL1, NUDT7, ATP5MGL, TET3, SERPINA11, FGF16, SLC9B1, MRC1, TRIM7, TMEM233, DMRT3, P2RY14, NUPR1, NEURL1B, C1QTNF6, CNTN1, MAP9, FRMD1, JAKMIP2, MALRD1, ATP1B1, SPEF2, RAP2A, SPINK13, PYGO1, LY6G5C, OSCP1, TSPY3, RHOU, ADIRF, NALCN, OR5B17, GUCA2B, TSPAN8, CACHD1, PDPN, KRT14, SHISAL1, LOX, CD300LD, NPPA, LILRA5, ATOH8, AGMO, CERS1, TMEM144, TENT5A, KYNU, EPGN, TPBG, PLA2G4F, EXTL1, TRIM2, GRXCR1, AIF1L, ACOT12, DRD5, STX12, SYT1, FRG2C, ADAMTS3, COL25A1, MAGEC2, PSG5, PRAMEF10, GPC5, ZNRF4, PNLIPRP1, TIPE3, HYI, CFAP74, SERPIND1, GBA1, OR1B1, MS4A4A, LHX6, SPAG11B, LRRIQ1, MAGEA12, CFAP251, APLN, DDIT4L, BSPH1, UCP2, SPRR2F, NBPF6, PSG9, CRHBP, IGSF1, TMEM100, PLEKHG1, OTC, ARRB1, MIOX, SESN3, IL36B, HABP2, MCOLN3, TLR8, B3GNT9, SULT6B1, GRK4, CHST2, MYCN, B4GALNT3, ACSF2, PCDHAC2, ENKUR, FABP3, CAP2, CYB5R2, COL5A1, FDCSP, ATP2A3, CARF, NRP2, KCTD7, SERPINB7, ACTBL2, ZNF69, PANX3, DENND1B, MYL5, WFDC6, HDAC9, RAB27B, PPP2R2C, ARL4C, FST, CLDN1, OR5H1, LYLDT1, SPINT3, PTGFR, POFUT1, CDC20B, GATA4, LMOD1, CXCL12, CAPN14, ZNF468, COX7A1, UGT3A1, RAG1, STK33, SMOC2, DLX1, ADAMTS4, SELE, FGF20, OR51G1, EFCAB14, ZNF501, DNAAF4, GK, ARHGAP6, INHBA, HIP1R, COX6B2, CLEC19A, TMCC2, SEMA3G, OR2T8, OSBPL5, PLA2G4C, RHEX, USP6, POPDC2, UAP1L1, ISL1, ADRA1D, VSX1, FGF4, HK2, GRK1, NR5A2, ATP6V0A4, C5orf46, KRT75, KRT25, ARHGEF6, TSPAN32, LRRC17, CFAP43, CRTAC1, LYZL1, FOS, SPP1, GAS6, APOF, GGT5, OR5AP2, P2RX7, FMN1, IGSF23, GARIN5B, PAQR5, HS3ST3B1, GLYATL1, ACKR3, CLRN3, MUC12, IL33, PLEKHG4B, AKAP12, DKK2, LGALS3BP, NFATC4, TCTN2, NCEH1, AFF3, SLC47A1, GJD2, H1-1, CADM3, RRAGD, CHST14, CRYL1, C4BPB, ITGAX, RBM24, PLXNA4, CRCT1, ELMOD1, SOWAHA, UGT8, CAPN9, RAB7B, CLDN4, SCN1A, SERPINE2, EVI2B, CD163L1, TMEM156, KRTAP23-1, CYP26B1, SYN1, IDO1, MS4A10, CLUL1, PDE11A, SLIT1, PRKCB, OR5B3, IL4R, CCL1, DNHD1, OR51I2, LRRC2, DNER, IL1R1, CEACAM7, ZNF616, APBA1, MUC6, ST6GALNAC3, WHRN, PMCH, NOX4, METAP1D, RAB23, FHL1, SULT1B1, C2CD4A, SDR9C7, RGL3, IQSEC3, ITM2C, RTL5, H2AC16, CRACDL, SLC44A4, SLC5A1, SAMD13, NME5, TMPRSS4, OR5M3, ADGRL3, TAFA1, NPFFR1, SULF2, RGS4, DLL3, PRAMEF15, ST18, CXCL14, P2RY8, ECM1, KCNJ6, DHH, LEP, ZNF154, SPEF1, CDH23, FXYD3, ADAMTS1, OASL, FTMT, GPHB5, AKR1C4, NTMT2, DEFB104B, CYP2S1, PSAPL1, PIK3R6, CORO2A, SYT8, TMEM236, MEX3A, FOXA1, CEACAM8, VWDE, ZNF678, RHBDL2, DCDC1, SSX3, MGARP, HOXA3, PROX2, PCDHGA8, TFEC, ATP6V0E2, COLQ, CPLX1, WNT9B, DAZ1, NMT2, WNK1, XKR6, FOXP2, IL22RA1, PSMG4, PHYHD1, ZNF528, ARC, SLCO2B1, ZNF875, PKD1L1, TNS1, GLT1D1, CBLN3, ELAVL4, TMEM107, CCM2L, PIK3CG, CTSS, IFIT2, ANK3, BACH2, OR10A2, FBXL16, PRAME, NDP, SPIC, IL16, ATP13A4, IFNA2, UNC45A, KIF9, DACT1, HAPLN3, VSTM1, TACSTD2, CEACAM19, SAMD15, ACSM6, ODAPH, SIAH3, UXT, GDF10, SNCAIP, ISG20, CD53, DIP2C, IFITM1, SERPINB3, PSG3
